Paper: PMC3804949
Gene lists read by software from the paper's tables and supplementary files (Rummagene). Names were converted to human gene symbols, whatever the organism studied; row order is not kept.

Column: supp_jem.20131448_JEM_20131448_TableS2.xlsx-TableS2-Unnamed_2
Caption: Supplemental Material
Genes (244): ABCA12, ABCA5, ABCC4, ACACB, ACE2, ADAMTS7, ADAMTSL3, AGTPBP1, ALMS1, ANK3, ANKRD12, ANKRD55, APLP1, AQP5, ARID1A, ARID1B, ARMH3, ARNT, ASPH, ATF4, ATM, ATP10A, ATP2B2, ATP6V1A, AVPR1A, B3GNT4, BBS4, BCL2L11, BCL6, BEND2, BHMT2, BIN3, BIRC3, BMPR1B, BRAF, CACNA1H, CAMK2D, CARD11, CARM1, CCDC13, CCDC86, CCDC88C, CCNB3, CD79B, CDAN1, CDK12, CDK5R1, CDKN2A, CFAP184, CLCN4, CLIP1, CNTN6, COL17A1, COL20A1, COL27A1, COL2A1, COL7A1, CORO1A, CPT1C, CRYGA, CSDE1, CSF3R, CX3CL1, DCDC1, DDX43, DDX52, DECR1, DHCR24, DMTN, DNA2, DNAH1, DNMT3A, EGFR, EIF3I, EIF4E1B, ERCC6L2, ESYT1, EXOC1, FANCB, FAT4, FBXO41, FHOD1, FKBP9, FREM2, FTHL17, GAA, GEMIN8, GLRX2, GOT2, GPAA1, GRIK5, GRK3, GRM1, GSTA1, HDAC10, HEPHL1, HPSE2, IFFO1, IFRD1, IL11RA, ILF2, INTS4, IRF4, IRF8, IRX5, ITPK1, KIF20A, KIF2C, KIF4B, KIF6, KIF7, KLHL11, KMT2C, KNG1, KRAS, LAMA3, LRP1B, LRP2BP, MAP2K2, MAP3K3, MAP7, MED12L, MEOX2, MPP4, MRPL55, MUC5B, MYD88, NAA11, NCKAP1L, NCOA5, NDNF, NEK11, NES, NHERF4, NIBAN3, NMT1, NOTCH1, NOTCH2, NPAP1, NTRK2, ODAM, OR10H3, OR2G2, OR4S2, P2RY2, PAX5, PCLO, PDE1A, PDE4D, PDP1, PELI1, PEX11B, PHF12, PHTF2, PI4KA, PIM1, PLCB1, POLR2I, PORCN, POT1, POU3F1, POU3F3, PPARGC1A, PPP1R8, PREX2, PRKACG, PRPF39, PRR14L, PRRT3, PSD2, PTPRU, RB1, RBM4, RC3H2, ROBO1, RPL34, RPL7L1, RTKN, SCN2A, SERTAD2, SF3B1, SGSM2, SH2D3C, SHROOM3, SIPA1L3, SLC29A3, SLC34A2, SLC51B, SLC6A4, SMPD3, SNTG2, SP140, SPEN, SPOCK3, SSTR4, ST14, SVEP1, SYNE2, SYT16, TAAR8, TASOR, TBX6, TET2, TEX44, TFRC, TIAM2, TMED4, TMPRSS13, TMPRSS15, TMSB4X, TNFAIP3, TNPO1, TNS1, TOR1AIP2, TP53, TPO, TPP2, TRIP10, TRPM6, TSHZ1, UBR4, USP15, USP34, USP54, USP7, USP8, USP9X, VPS8, VWA3B, WDFY3, WDR24, WNT10A, WNT5B, WNT7B, XPO1, ZBTB14, ZEB2, ZFHX3, ZFP36, ZNF114, ZNF304, ZNF45, ZNF804B, ZSCAN25
